Paper: PMC4660649
Gene lists read by software from the paper's tables and supplementary files (Rummagene). Names were converted to human gene symbols, whatever the organism studied; row order is not kept.

Column: 12935_2015_Article_262.nxml--Gene_symbol
Caption: breast cancer-related genes in parallel. The results of this analysis are summarized in Table **3**  Results of the Human Breast Cancer & Estrogen Receptor Signaling RT2 PCR Array experimentp-valueARBADBAG1BCL2BCL2L2C3CCNA1CCNA2CCND1CCNE1CD44CDH1CDKN1ACDKN1BCDKN2ACLDN7CLUCOL6A1CTNNB1CTSBCTSDCYP19A1DLC1EGFRERBB2ESR1ESR2FASFASLGFGF1FLRT1FOSL1GABRPGATA3GNASGSNHMGB1HSPB1ID2IGFBP2IL2RAIL6IL6RIL6STITGA6ITGB4JUNKITKLF5KLK5KRT18KRT19MAP2K7MKI67MT3MUC1NFYBNGFNGFRNME1PAPPAPGRPLAUPTENPTGS2RAC2RPL27SCGB1D2SCGB2A1SERPINA3SERPINB5SERPINE1SLC7A5SPRR1BSTC2TFF1TGFATHBS1THBS2TIE1TNFAIP2TOP2ATP53VEGFA
Genes (84): AR, BAD, BAG1, BCL2, BCL2L2, C3, CCNA1, CCNA2, CCND1, CCNE1, CD44, CDH1, CDKN1A, CDKN1B, CDKN2A, CLDN7, CLU, COL6A1, CTNNB1, CTSB, CTSD, CYP19A1, DLC1, EGFR, ERBB2, ESR1, ESR2, FAS, FASLG, FGF1, FLRT1, FOSL1, GABRP, GATA3, GNAS, GSN, HMGB1, HSPB1, ID2, IGFBP2, IL2RA, IL6, IL6R, IL6ST, ITGA6, ITGB4, JUN, KIT, KLF5, KLK5, KRT18, KRT19, MAP2K7, MKI67, MT3, MUC1, NFYB, NGF, NGFR, NME1, PAPPA, PGR, PLAU, PTEN, PTGS2, RAC2, RPL27, SCGB1D2, SCGB2A1, SERPINA3, SERPINB5, SERPINE1, SLC7A5, SPRR1B, STC2, TFF1, TGFA, THBS1, THBS2, TIE1, TNFAIP2, TOP2A, TP53, VEGFA

Column: 12935_2015_262_MOESM2_ESM.xls-Sheet0-Unnamed_3
Genes (216): ACACA, ADAM19, ADAMTS12, ADD2, ADGRL3, ADTRP, AKAP12, ALDH7A1, AMOT, ANGPT1, ANOS1, ANTXR2, ANXA6, AP1S2, ARFGEF2, ATP2B4, ATP5F1E, BCHE, C14orf119, C1orf116, C5orf46, CA12, CA2, CACHD1, CACNA2D3, CADPS2, CASK, CAVIN2, CCL2, CDH13, CDH2, CDKL5, CERS6, CHD4, CHD8, CHKA, CHRDL1, CLMP, CNKSR2, COCH, COL12A1, COL6A3, COL8A1, COX7C, CPE, CRISPLD1, CTSH, DCBLD2, DIP2B, DPY19L2, DSG3, DUSP1, DUSP6, EAPP, EDIL3, EDN1, EGR1, ELOVL2, ELOVL4, EMB, ENPEP, ENY2, EPB41L4A, ETV1, ETV6, EVI2B, EYA4, F2RL1, FAM171A1, FAM171B, FBN1, FHDC1, FLRT3, FMN2, FOCAD, FOXG1, FUT8, GALNT14, GATA3, GFPT2, GFRA1, GJA1, GLCCI1, GNE, GPC6, GPHN, GPR137B, GRAMD1B, GREM1, HEATR5A, HIP1, HOMER2, HSD17B11, IFI16, IFI44L, IGF2BP1, IGFBP3, IL17RD, IL24, IL33R, INHBB, KIF1B, KLF8, KRT13, KRT34, LAMC1, LCP1, LHFPL6, LIFR, MAN1A1, MAN2A2, MANSC1, MAP1B, MAP2K6, MFSD6, MGP, MLLT3, MMP13, MMP9, MPDZ, MSI1, MUC1, NECTIN3, NELFCD, NES, NRCAM, NRK, NSUN7, NUBPL, NUDCD1, OSBPL2, OSBPL6, OSR2, OXR1, PAQR5, PHLDA1, PIEZO2, PIGH, PLAGL1, PLBD1, PLCB4, PLIN2, PMP22, PRKAA2, PRKX, PRTFDC1, PSG4, PTGER2, PTPN13, PTPRM, RAB22A, RDH11, RIPOR2, RPIA, RPS6KA3, SAMD10, SCD5, SERPINE1, SERPING1, SHROOM2, SIPA1L1, SLC1A4, SLC20A1, SLC2A3, SLC46A3, SLC6A15, SLC7A2, SLC9A2, SLCO1B3, SLCO4C1, SLIT2, SLITRK5, SORT1, SRGN, SRPX, SRPX2, ST6GALNAC5, STEAP1, STEAP4, STK26, STX16, SULF2, SUSD5, SYBU, SYCP2, SYTL3, TBC1D30, THBD, TIAM1, TIMP1, TLE4, TMEM154, TMEM255A, TMEM40, TMT1B, TMTC1, TNC, TNFAIP8, TNFRSF8, TPD52L2, TRIB2, TRIM29, TRIM58, TUFT1, TXNIP, UGT8, USP9X, VCAM1, VIM, WNT5A, XG, YTHDF1, ZDHHC2, ZHX2, ZNF385B, ZNF804A

Column: 12935_2015_262_MOESM1_ESM.xls-Sheet0-Unnamed_3
Genes (121): ADGRL3, ADRM1, AMOT, APOBEC3B, AREG, ARFGAP1, ATP11C, ATP5F1E, BACE2, BGN, BNC1, C1orf21, C5orf46, CA8, CACNG4, CCL2, CCNH, CDH2, CERS6, CLDN3, CNKSR2, COL8A1, CPA4, CRISPLD1, CUL2, DKK1, DSG3, EBAG9, EDIL3, EEF1A2, EIF3E, ELOVL4, EMB, EMC2, EMP2, ENPP1, ENY2, EREG, EYA4, F3, FAM171B, FAM217B, FBN1, GDF15, GID8, GJA1, GLIPR1, GMPR, GREM1, GUCY1B1, HAS2, HSD17B11, HSD3B1, ICAM1, IFI16, INHBA, INHBB, KRT13, LAMA3, LIPG, LOXL1, LPL, LRCH2, MAN1A1, MAP2K6, MAP9, MME, MRGBP, MT1A, NCAM2, NELFCD, NPAS3, NRP1, NT5E, NUDCD1, OSBPL2, OXR1, PDK4, PEPD, PLA2G4A, PLAAT3, PLBD1, PLCB4, PLPP4, PMEPA1, PRELID3B, PROM1, PRPF6, PRTFDC1, PTGS1, PTPRM, RAB22A, RGS2, SCD5, SEMA3D, SFRP1, SHISA9, SLCO4A1, SLCO4C1, SLIT2, SLITRK5, SMARCA2, SRGN, SSX1, STC2, STK26, STX16, STXBP6, SYCP2, SYK, TCFL5, TGM2, TLE4, TMEM52B, TPD52L2, TSPAN12, VAPB, YTHDF1, ZNF385B, ZNF608, ZNF804A
